Gene lists read by software from the paper's tables and supplementary files (Rummagene). Names were converted to human gene symbols, whatever the organism studied; row order is not kept.

Genes (21): UGT1A6, UGT1A3, CYP3A7, ABCC4, CYP2A6, UGT1A9, CYP2C19, SULT1A1, SULT1B1, CYP7A1, CYP4F12, SULT2A1, ALDH1A1, CYP2C8, GSTA1, SULT1E1, CYP3A4, ABCC3, CYP1A2, CYP2B6, CYP2C9
Column: v1.xml-Table_1-Class

Paper: PMC3339266
